Gene lists read by software from the paper's tables and supplementary files (Rummagene). Names were converted to human gene symbols, whatever the organism studied; row order is not kept.

Genes (8): TCN2 RFC1 MTHFD1 MTRR BHMT MTHFR DHFR CBS
Column: v1.xml-Table_2-Genes

Paper: PMC2694962
